Paper: PMC3617160
Gene lists read by software from the paper's tables and supplementary files (Rummagene). Names were converted to human gene symbols, whatever the organism studied; row order is not kept.

Column: pone.0060012.s011.xlsx-Sheet1-Unnamed_2
Caption: mHTT load (Fig. 6B&C). Levels of total mHTT were highly correlated across brain regions (**Table S9**)  Correlation of regional levels of R6/2 brain mHTT. Correlation of regional levels of both total mHTT and nuclear inclusions across different brain regions in the R6/2, presented as Pearson r values. Tot mHTT = total mHTT, Nuc mHTT = nuclear mHTT inclusions, STR = striatum, CTX = cortex, HIPP = hippocampus, DG = dentate gyrus, CA1 = hippocampal CA1 subfield, CA2 = hippocampal CA2 subfield, CA3 = hippocampal CA3 subfield. *p<.05, **p<.01.(XLSX)  Click here for additional data file
Genes (5): CA1, STATH, CYP27A1, CA2, CA3
